Paper: PMC9942122 (part 1 of 2)
Gene lists read by software from the paper's tables and supplementary files (Rummagene). Names were converted to human gene symbols, whatever the organism studied; row order is not kept.

Column: mmc6.xlsx-Table_S5A-Table_S5A_Up-_down-regulated_concensus_chemo-resistance_signatures_in_TNBC
Caption: details. These genes constitute the pathways robustly activated in TNBC chemoresistance (Figure 4A and **Table S5**)  Table S5. Consensus TNBC chemo-resistance signaturesA. List of the consensus signatures with cutoff = 4. B. Enriched MSigDB signatures in the consensus signatures. C. EMUDRA ranked list of FDA-approved drugs whose efficacy is predicted to be synergistic with standard TNBC chemotherapy regimens. The ranking is based on MDA-MB-231 transcriptome changes on the respective drug exposure in vitro. Highlighted drugs by red fonts are the candidate drugs for in vitro validation experiment, based on EMUDRA z-score <−3 threshold. The break-down of consensus signatures into their input signatures are shown in Figure 4A
Genes (1957): CYBRD1, CAPZA2, GRWD1, PPP1R13B, PPP2R5D, GALNT10, TCF4, GJB3, PIP4K2A, PCSK5, PIP5K1B, CHTF8, BMERB1, ITGB4, KIAA1328, GMPR, UBLCP1, SLC25A43, CD55, TPPP, TRAK1, SAMD5, ARHGEF19, SLPI, IGBP1, LGR4, DGKA, OTX1, FBXO17, GPNMB, FOXI1, OXSR1, MAPK13, RAF1, TRIM25, LILRB5, SMARCD3, HAUS3, IL6, CLPTM1, FAM53C, CCBE1, CRTC1, MFAP2, LYPD3, GAN, ZNF226, BTN2A2, TMEM52, AHCYL2, APAF1, SERPINB6, ARHGEF25, SLC31A2, COL27A1, FBXO38, CYC1, ITGB5, NUCB2, CDH13, STMN3, NOCT, PTK2B, CHRDL1, CCDC24, MAN1A1, TMEM158, C1orf35, ST6GAL1, BPHL, IFI16, E2F2, GPR87, EFR3B, EGR1, VIM, SLC37A4, C22orf23, CDH1, CTPS1, PDK1, NLRC5, JUN, DENND2C, CRLS1, DARS2, NPNT, FYRD1, ABCC4, LMNA, CSRP2, NEBL, MME, LTBP1, ORMDL3, PCNX4, GRAMD2A, IL13RA1, SASS6, RNF40, SLC46A3, ACAP3, HAPSTR1, ZNF561, SLC16A7, MAN2C1, CCN2, HDAC8, PALD1, COTL1, GGA2, SEMA6B, S1PR3, ITPRID2, AACS, MICA, TMOD2, ZNF461, TMEM94, PGM3, TM7SF3, TGFBR2, BHLHE41, ADAMTS1, KHDRBS3, ATP6V1B2, HMOX1, POLG, SUFU, CROCC, APOBEC3F, PCLO, CPA4, TEAD3, OAS1, ADAMTSL4, BECN1, ACSS2, HLA-DQB1, ZNF829, BET1L, ELF4, CDKN1A, PMP22, CREB5, NUDT18, PCDH10, CNPY4, MAP4K2, ELMOD2, SNAI1, GCHFR, PPP1R18, NIBAN1, VANGL2, NINJ1, INMT, FBP1, PELI1, IRX2, MAP2K3, PDE4A, PRKCH, ZNF76, QRFPR, FMNL2, TRAF6, RPP21, HINFP, KATNBL1, MMP15, CAPN1, FBLIM1, ZNF568, KIF5C, RASSF3, ANKRD30BL, ZNF699, UTP11, TSGA10, FOSL2, TWSG1, TMTC1, NLK, ERRFI1, CDIN1, ACVR1, NEDD4L, C6orf120, FAM241A, ZNF333, ABLIM1, FBXW5, CCDC82, SH3GLB2, KANSL2, UBN1, OAF, RHOB, RWDD3, ZNF337, KIF3B, NPC2, PLAAT1, LCA5, NPFF, MLLT3, SIPA1L2, PNPLA3, SCYL2, SCRN1, TRAPPC14, DNAJC24, FYN, CTSA, MSANTD2, SMIM13, EEF2, SYNM, ADAM22, GNA15, ARHGAP31, POLD4, NDRG4, P2RY1, RAB3GAP1, SIRT5, CACTIN, ADM, PNPLA2, CCDC159, NEO1, ZNF345, FASTKD3, RGS2, RMDN3, OSBPL8, PTPN13, BASP1, IL27RA, RTL8C, GRAMD1B, ESRP1, SBNO1, BCL6, ZNF697, AP3D1, FANCC, RIC8A, DNM1, PRPF39, GBA2, PIGO, ZNF595, ST3GAL3, ZNF146, PORCN, GRAMD1C, ROR1, CCN5, MEX3B, CALB2, NUAK1, LAMC2, PLPP3, VPS52, CDKN2AIP, SPINT1, ZNF211, POLR3E, NPAS2, RASEF, OBSL1, PPP1R3D, CNNM4, FNBP1, NSMCE4A, POLR2J3, MCM3, TPM1, ERG, SYNGAP1, ARAF, SH3PXD2A, APBA2, ZNF600, AP1G2, SP100, CNEP1R1, ABT1, PLD3, MEA1, XYLT1, GALT, SH3TC1, ZNF350, VAPA, MFSD12, AFDN, PABIR2, TYSND1, SLC29A3, PDE4D, ID1, RAB7A, CLDN1, CSGALNACT2, VPS11, CEACAM1, SRFBP1, ZNF202, SRGAP1, PTER, NUDT16L1, ECHDC2, SLC16A9, PLEKHA2, INHA, PLEKHB2, METTL21A, TRIM27, MYEF2, BAG2, IRF9, RSL1D1, NIPBL, FERMT1, WASF3, OS9, CITED2, ALDOC, RIMKLB, HPDL, C19orf25, TUBB, TBC1D9, NAP1L5, C5orf24, FCHSD2, CTSZ, UBL3, ZNF575, VPS39, SPG7, TOX, LTBP3, ZNF701, HERPUD1, PRNP, JARID2, CABP1, TAF1A, HIP1, GULP1, ATF6B, SLC38A12, SIRAL1, PLAAT3, GNA11, CHMP4A, CEP15, TMED3, OTULINL, KCTD15, HLA-A, CHMP6, CPNE1, XPA, ZNF7, ALDH5A1, CFH, MAN2A1, TBL2, SOCS2, BDH1, PPARG, SEC24D, ISG15, VASN, KRT6A, PHC2, KRT10, AHNAK, USP53, ARHGAP26, MFAP3L, HSPB8, PABIR1, SEC62, CD44, ETS2, PRKAB1, ELOVL6, ZNF10, PIM2, GRAMD2B, CCDC8, TOM1, GPRC5A, DNM3, ARL4A, STXBP1, C1orf116, LIMCH1, CFAP20DC, FBXW8, FKBP14, CCDC69, NGFR, TRIM59, TLX3, IVD, ZSCAN22, PRSS21, LTBP2, ANP32E, EPOR, TUT4, OPA3, NOS1AP, TEX30, TCHP, EMB, STRA6, TTC22, TNFRSF14, PRDM13, STARD5, ETV5, PRRG1, ETFDH, SLC12A6, LRRC41, LRP8, CAPRIN2, TGFBR3L, ANXA3, SOCS1, EPGN, TNS4, CXCL2, SKAP2, LDLR, CDKN2D, TRMO, HACE1, GP1BA, BEX3, HDHD2, SEMA4F, ITGBL1, HYCC1, CA11, THAP6, ZNF692, RBMX, SAFB2, FBXO44, LYG2, ATG12, UBAP2, SRXN1, ROM1, ID3, PLAT, AMPD2, OCEL1, PPIL1, GADD45A, WSB2, PTN, TRIM4, SLC13A3, WNT9A, PLEC, ARRDC4, ZNF691, TARS3, LRP10, ACAD10, SLFN5, CEP89, PGBD1, TRIM36, PPM1D, ASPH, ADRA1B, RIMOC1, WDFY1, OFD1, DDX10, SFI1, PEX5, CHMP7, HNRNPU, MTCH1, NPL, HS3ST2, FANCG, RNF141, EEF1AKMT3, NIPAL3, CHST11, MEIS3, FAM110C, UBE2Z, NMNAT1, ZSWIM4, SESN3, ATF4, ZBED5, SH3GL2, TSPYL2, WHAMM, CCDC97, EHD1, PDE4B, PLEKHG4, PLSCR4, ITFG2, ZNF23, DENND4A, AMY2B, ERAP1, STARD4, CRYGS, H2BC12, CNNM3, FOXRED1, PLPP1, TGFB2, FGF2, FAM107B, ZFTA, GAB1, MFGE8, SQOR, PHLDA1, AMFR, ACVR2A, SEMA3B, GRB7, NID2, ZNF155, C1orf198, C19orf18, DENND1B, SLC1A3, SLC7A6, NT5E, GNAI1, VPS9D1, VSIG10L, PRKAR2A, PLPPR2, MAN2B2, NBEA, POFUT2, MAPK14, EPM2A, SLC9A1, WDR73, ERGIC1, C12orf57, PDSS2, CCN1, GSDMB, RALGDS, FTSJ1, MAL, PDLIM7, ANPEP, EPM2AIP1, TUSC3, LGALS3BP, CPED1, NATD1, OVOL2, MTMR10, PEMT, LAD1, AMIGO3, CNTN1, MT1X, SLC35A5, CPZ, GPD2, RRAGA, AZGP1, CACNB3, FBXO33, NAV2, KLRG2, NALF2, EEPD1, CALHM2, CLK1, TSPAN33, PIP4K2B, DMXL2, PABPC4L, PTK7, MMP14, SMARCA1, IRF5, CA12, CYTH2, LRAT, NANOS1, ZNF571, TCEANC2, FAM120AOS, LRCH2, TTC38, C6orf136, ZNF506, MTMR9, ZMYM4, ATG4B, NIBAN2, BAMBI, CDC14A, SAMHD1, LAMA1, CD59, CIC, SORBS1, CKAP4, GSTM3, MRRF, LRG1, NARF, ZCCHC4, ARHGEF17, UBE2B, EPPK1, CEBPA, RFLNB, TES, LRRC8A, RALBP1, UBE3A, KRT15, FHOD1, ECI2, RBM18, TECPR2, MAPK3, OVGP1, RCAN1, IP6K2, TLR3, UST, ZNF185, EARS2, EFNA5, KRABD5, RNF19B, TGFBR3, FAAP100, USP31, CLTCL1, NAP1L3, RPS28, RBMXL1, FRMD6, TOR1B, DZIP1L, PCSK6, AJUBA, NR4A1, ZNF654, SH3KBP1, SPAG9, SLC4A7, ABAT, SPATC1L, SKP1, SGF29, HMGCLL1, C1orf21, MAU2, ZNF518B, RBBP7, UNC13B, TLR4, LEAP2, IAH1, CGN, SUN1, ARHGDIB, CDK18, ARAP1, TPMT, MPPE1, CAT, LRRC57, SEL1L, NAGK, OSBP2, STRIP2, ABCB1, PPP1R15A, NELL2, COMMD8, ARHGEF5, CUL9, SMAD2, NCEH1, LRIG3, DMTF1, EPDR1, KLHL17, EHMT2, ZNF583, MSS51, SDF2, ADCY4, TINF2, KLHL24, LIN7C, GDF11, COQ10A, SLC4A5, CISD3, ZFAND3, NUDT19, COL16A1, GNPDA1, TGM2, CDK5R1, VGF, CLSTN2, XPO5, MTCL3, TP53INP2, FLOT1, MIEN1, CA9, PTPRE, STK17A, OAT, LY6K, ABHD2, SCN3B, SDC2, TRAM2, RNF208, ENPP1, CYB5R2, OXTR, KMT5B, DUSP3, MYO5B, ISG20, ELOF1, ABTB2, SHISA4, NT5C, NMRK1, GAS1, ADCY9, CLU, EIF4B, AGO4, SRPK1, DNAJB6, SPOP, HLA-E, ERCC1, VILL, ZNF740, OSBPL5, BPNT2, FUCA1, RSPRY1, SLC7A11, TYK2, FTO, NEDD9, NUP50, PLS3, NEIL2, BCAT1, CCDC66, TLN2, COL6A3, RFNG, PTHLH, TMEM14B, ZFAND5, FAM184A, ZSWIM3, ANKRD29, RHPN2, PRMT2IP, BCR, IRAK1, PLAU, ZNF605, CALCOCO2, SMPD3, CCDC90B, CKMT1B, KRT18, UNC5B, ETNK2, PIK3R1, EML1, FZD7, TCAF1, DMBT1, WFS1, ZNF141, CTDSPL, LRRC40, SCAMP5, FN3KRP, JMJD7, SLC16A5, DISP1, ZKSCAN3, LYRM1, IFI27L1, ATF3, KRT14, ACTL10, CDC42EP4, AKAP1, PRSS12, ARK2C, SMG6, CALD1, SASH1, IFNLR1, BBS7, ETHE1, NR3C2, CLDN15, FGFR1, BEX5, SLC39A6, PC, NECTIN1, CAMLG, CISD2, SKIC2, TGIF1, PIGH, SHROOM3, PUS7L, IQGAP1, CD68, PAG1, PLCB2, DPYSL3, CEP164, PRKD1, BSN, ZFP30, GPX8, ACTG1, OCLN, INSR, OBSCN, WNK2, CRISPLD2, ZNF556, EVI2B, AGPAT4, SEMA7A, SGK1, USP45, DNAJB4, E2F3, ERO1B, TMEM9, LAMP3, PPP1R1B, PRMT6, TADA2A, RCOR3, ADIRF, ACADVL, PREX1, INTS11, TSPYL1, POP4, NSMCE3, TTC19, PXN, CAV1, TLR2, MST1R, IFRD1, PANK2, ITGA1, FBXL14, VPS16, KLHDC4, JAG1, DVL1, LYRM9, SLC12A2, FIG4, DTNA, METTL25B, ZNF140, INPPL1, BCAM, GLCCI1, ACAT2, TSC2, CRNKL1, MRPS10, TECPR1, SLMAP, EREG, NUDT3, GATB, UBE2E2, GJC2, CHN1, TRNP1, NAA25, DTL, WIPF1, HAS3, ZC2HC1A, ZSWIM6, PNRC1, ASB13, SMOC1, IMPDH2, TTLL1, DNAJB9, LZTS2, C1S, RPAP1, LGALS3, PRXL2B, ASPHD2, BCKDHB, CX3CL1, SEMA3C, ZER1, BMP4, PROSER2, GAS6, RP2, NUP88, DAXX, KDSR, CAST, GRK5, IDUA, SAR1B, POLDIP2, CLIC1, SUCLA2, BICDL1, NFKBIZ, ACP6, ZNF266, ALCAM, DHRS2, MYH10, PODXL, PBX2, DCBLD1, KAT2A, GPATCH11, NMNAT3, EMC10, CDO1, SYTL2, RPL7L1, ZNF512B, GCA, AMN1, NPLOC4, EIF1, MAOB, NUFIP2, HADHA, IL1R1, CLIP4, GCC1, POLB, SH3BP1, RUNX2, PMAIP1, C14orf132, MAP3K14, LPXN, CYFIP2, PARP14, FAM78B, USP43, HPRT1, DNAJC1, PKIA, TINAGL1, IFI35, ITPKB, ZNF468, FHIP1B, EPC2, STON2, ISM1, WAS, AMIGO1, UNC13D, GCNT2, TUBB1, FAP, MBNL3, FOS, TBC1D1, BTBD10, CSRNP1, FGFR3, ENG, CCDC85B, C2orf42, CWC25, CEP63, MCTP2, SDC4, PLPP5, GSTCD, CSNK1E, DOCK4, PNPO, CSGALNACT1, SAMD10, MASP2, IL15, DAP, SYK, FANCL, MLKL, DNAAF5, ADAM8, PDCD1LG2, ATP10D, GBGT1, TNS1, EEF1A2, GPSM3, TENT5C, TUBGCP6, ZNF862, SPRYD3, NRGN, HLA-DRA, CERT1, PARP9, PTGER4, PEX10, LY6G5C, EHBP1L1, ARHGEF4, SPSB3, AP1S2, WDR5B, MEIS2, SERTAD1, SMPD1, AAK1, ALKAL2, KRT17, RBBP8, ZKSCAN5, EFEMP1, TM7SF2, MYO9A, PARP8, FAM81A, C1R, LAMA3, PDIK1L, ZNF503, P3H2, UCHL5, CYBB, TMEM267, GRID1, THEM5, SLC4A3, PPL, TRIM22, CREB3, APOBEC3B, PLRG1, POMGNT1, CDV3, PSD4, DPP9, HAUS5, GAMT, NTN4, VAMP3, CHST2, LAMB3, C1orf216, IFT43, DOLPP1, NUP153, FOXRED2, LUM, CYP1B1, COL9A3, CPD, RORB, TBC1D20, ENOX2, RELB, TFIP11, ROBO4, OASL, ELP1, DDR1, GNG12, ABCA3, MLLT11, DDX20, TPST1, MZF1, MRPL45, FAAP20, AASDH, RBM5, FBXO2, ACACB, CD164, GSK3A, ZIC4, DACT3, EEIG1, RTL8A, FANCE, RAB33B, NAGLU, ADI1, YJU2B, MTRR, MAPKBP1, ZNF276, PLXNB2, PIGL, ANTXR2, HRH1, PDE2A, SH3BP2, TUBGCP5, RELN, SLC22A23, HELQ, ALDH3B2, WNK4, IDS, HNRNPA0, ZNF420, TLR5, APOL4, NGEF, PLEKHM1, CAVIN1, MDFI, RAD17, PCED1B, SIRAL2, WDR12, CYB561D2, COL17A1, ZNF362, ANGPTL4, CCDC71L, METTL14, IFTAP, STEAP3, TCF7L2, CYP2U1, CHP1, C1orf115, INPP4A, CKB, PDLIM5, ECM1, FZD1, ECE1, AREG, BTN3A3, ETV6, RLIG1, TPP1, HYI, HAP1, AVIL, RETSAT, THOP1, ITFG1, FITM2, PDE8A, RNMT, FOXN2, SLC2A13, CTHRC1, GTPBP10, SNAP47, RIC1, RHOBTB1, SUGP1, TMTC4, WIPF2, TUBB2A, L3HYPDH, CGGBP1, NDUFS1, BCL2L1, ATG13, TUBGCP4, AASS, SUOX, FMNL1, TEC, ZNF784, RASGRP3, SLC26A2, AP4B1, FIRRM, TEAD2, SNCG, ALG6, GABRP, RNF38, OSTM1, FKBP5, CDC37L1, WDHD1, TCF19, B3GLCT, FOXF2, ARHGEF28, OPN3, TIMCC, PSMF1, SNX2, VARS1, BGN, RETREG3, TRIM9, CRY2, STARD7, TJP1, SMOX, VPS41, GDA, AOX1, EML6, SDSL, VARS2, STX1A, FIGN, HSD17B4, SGSM2, MICAL3, UBAP1, ITPR1, SELENON, CAPN8, SLC36A1, OSMR, B4GALT2, AKR1C3, IFI6, S100PBP, CLGN, THOC1, SOBP, CDS1, NPHP3, MTMR1, CEP104, NUB1, MRPL10, PAQR3, ZNF557, GDAP2, FCHSD1, BAIAP2, TXLNB, SERPINB3, AIF1L, PSKH1, NOL4L, CAV2, STOX1, MEGF6, PAWR, DNAH12, LYSMD2, RAB14, FHL3, AGR2, FGFBP1, BTG1, TNFRSF11A, MAFB, ZNF596, ITGA2, DELE1, LGMN, SFSWAP, MET, DZIP3, COMTD1, MOV10, ANO9, SRPX2, KRT5, PARP6, CNTNAP1, CCHCR1, RABGAP1, NABP1, MLYCD, FAM13B, TLE4, KCNK2, PTPDC1, SYTL1, CCNL2, CLMN, AGFG2, NT5DC2, ZMYM2, ANKIB1, RAB30, CYBA, CMYA5, SHANK3, ADCY1, RCBTB2, KLF4, TAMM41, FOXD1, PCYT2, NSD1, RAB11FIP4, DENND6A, OGDH, AADAT, NEK6, CBR4, FAM167A, PDK2, C1orf174, ITPKC, BCL7A, NLRP2, DUSP18, ITGA3, USP38, IRF6, IL1RAPL1, ANKRD13A, APOO, PGM1, CIRBP, RASSF5, TMLHE, NADSYN1, SPTAN1, MBP, FNIP1, RGL2, ADRB2, CUL4A, ZFTRAF1, OSBPL6, NSUN6, DCUN1D2, CYB5D2, MTMR3, ANKRD18A, GDAP1, TAF3, CHMP4C, KLF5, ARHGEF18, ITM2B, LCMT2, TCN1, C1orf226, SBSN, MR1, RPS27L, PLOD1, FTL, DNAJB1, CTNNBIP1, PARP12, RPS6KA2, SOWAHC, GNB5, PSMB2, LDLRAP1, PLCD3, KLF11, LURAP1L, SERPINI1, TAF4B, SPEG, LOXL2, RTF1, JUND, SDC3, SECISBP2, LYRM7, PTPRA, TSC22D1, HS3ST1, PCOLCE2, EPHA2, EHD3, FAM43A, OSBPL3, LYSMD4, MRNIP, TMTC3, ZNF300, SLC46A1, BCAP29, SYNGR1, ABHD6, APOL6, LIMA1, ZFP36L1, CENPO, ASNS, PDK4, RGS14, ZFAND6, VPS8, LTA4H, WASHC4, RUNX3, SLC15A4, FAM177A1, PIR, DUSP1, PCDH9, MAT2A, ZNF841, GCLC, ESYT1, ZNF239, ALG2, STC2, AMOTL2, H1-0, UBE2D4, ADAMTS13, HINT2, REEP6, TMOD3, PNPLA8, MXD4, VAV3, CCL20, PHLDB2, HTR7, SNRK, KLHL21, EXOC3, MMACHC, ABHD14B, LEPR, ABCA10, WT1, SLC4A11, IDH3B, EAF1, ANKLE1, VEZT, TOM1L2, GPR160, NFKBIB, MREG, CDR2, TRMT2A, LPCAT3, CCNG1, MATN2, CHKA, ZNF761, ZFAND4, S100A4, C12orf43, ELL2, CASP10, EML3, TCF7, WDR19, NSUN2, GOLGA7B, RALY, PERP, SCMH1, CHFR, C9orf85, ZNF18, TESK2, H2BC21, ASB1, LRRC28, CDH2, POPDC2, ARL14, SLC30A4, NOG, FBXO6, TMEM268, TMEM41A, GATM, TMEM154, NCOA5, GATAD1, DHX40, ARHGEF40, TMEM129, ALX4, ATIC, FAM193B, ENTR1, ARHGEF16, TTYH2, ELAC1, ARHGEF3, MEX3A, NXN, FASTKD5, DEF6, GATC, MANBA, PRKCA, ZDHHC21, GCNA, SPICE1, MROH1, AQP1, ZNF77, MYO9B, GNPAT, NT5DC3, BZW2, SLC20A2, CYLD, TAOK3, LHFPL2, TSPAN12, EVPL, MAP3K3, MINDY3, FSIP1, ZNF540, IQSEC2, NFE2L1, PRPH, CTSH, LSM2, LY6G5B, SYT12, CHRNA5, ARHGAP44, LARGE1, DSE, VAMP1, KLHL28, TBC1D10C, LTV1, INTS6L, GALK2, ZMYM3, MT1E, ZNF75A, SBDS, NLRX1, ATG4A, NR1D2, DDX31, MAP4K4, ZFP36L2, RRBP1, NRIP2, S100A13, RUFY1, NLRP1, TMX4, RNF41, STAT3, SYBU, ARMH4, IRF1, ARVCF, LPL, GSTO2, LIFR, APOL2, APLF, ERAP2, MT-ND3, PPP1R12C, ANKH, IL7, WDR35, ACSL4, MYH15, IFIT2, PLEKHF1, PI4KA, IGFBP3, CKLF, COPG2, MSRB3, HEBP2, NIPA1, SLC37A1, DCLRE1B, BSG, ZNF585B, DNAJC11, AKAP7, MGAT4A, BTBD19, IP6K1, LIPG, PTGER2, TMEM54, SLC48A1, KPTN, DXO, COG5, C1orf159, YPEL1, ABHD5, DRAM2, CPT1A, ACSL5, CABLES1, ZDHHC11, ABHD15, TSPAN7, NKX3-1, CLBA1, KBTBD6, SMTN, CDK14, INAVA, ABHD18, EPB41L5, TCN2, CREG1, COL4A4, CRIM1, ECHDC3, RNF103, KDM3B, MFSD2A, DUSP6, TPRN, TMEM223, TMEM184C, CEP57, BAHD1, STAT1, IL18R1, DUSP5, MRPS15, MCF2, FBXO43, COPZ2, APOLD1, ZNF343, PEF1, MARCO, AVPI1, LPIN2, CA13, IL20RA, TPCN1, MRPS18B, WFDC2, NCAM1, ORAI2, ATP6V0A1, STK38, BLOC1S3, AKR1E2, CHI3L1, MLPH, IFFO2, CPLANE1, PRKAR2B, AHNAK2, MYO7B, PIBF1, TMEM63A, RTN2, CFAP263, AP1G1, ZMYND11, SLC1A1, EVA1C, B2M, STRADA, FHL1, ADARB1, ADPGK, DMAC2, ANO1, MTHFR, LOC728392, SMAP2, ALKBH3, TRMT61A, CSPG4, DDIT3, PTPN3, ICE1, TRIM66, FLCN, PKIG, UACA, CEP85L, DHX30, TMBIM6, FGF18, SRP54, PTGFR, NCKIPSD, SHLD1, CEMIP2, NMI, LPCAT2, ZC3H10, FUT8, SULT1E1, WSB1, AMBRA1, YARS1, TDRKH, SLITRK5, FBXO3, KITLG, NAPRT, SLCO1B3, RNF185, PRMT3, CDC23, MYLIP, ZNF165, TUFT1, ITPR2, CNDP2, ICAM5, TSEN15, HSPA5, CDK12, STARD9, APOD, NPTN, NEDD1, APMAP, CTSV, VDR, RAB27B, SQSTM1, XIAP, HACL1, ZBTB21, CES1, TMEM156, BANP, MRPS27, CTSB, CHD3, CROT, KLF6, GLDC, KLC1, HADHB, RPGR, L2HGDH, MT-ATP8, MTERF1, TRIM29, GTF2H1, CYSTM1, TOB1, ISCU, CMIP, BBS2, TMEM87A, PAIP1, CTPS2, ZFP36, P2RX5, DLC1, RALGAPA2, FADS1, PADI2, SLC66A3, PTPN23, ZNF14, RASGRP1, EI24, ZNF57, EIF2AK3, ARL15, MAP3K4, CLPTM1L, FHL2, CCDC126, MYO1D, SCG5, CNOT4, ALDH4A1, LRRC49, CLASP2, PDE10A, LYST, MPDZ, MAP1LC3B, SELENOO, SRGAP3, PSMB8, FBXO21, GEMIN7, RHPN1, LARS2, ERCC6L, DEPTOR, COL8A1, LBH, LAG3, C3orf52, MYPN, RETREG1, ZSCAN5A, BTBD1, KLHL29, TEAD1, SMO, THSD4, ZNF117, KLHL42, SLC25A30, DIXDC1, BRD8, MAP3K15, SESN1, SUSD2, PLD5, GLA, SNAP23, CAP2, IL7R, FBXO32, DBN1, AP3B2, CNRIP1, UBE2L6, MELTF, GSN, INA, FAM228B, GLMN, SLC22A5, TSC22D3, HSPA4L, FADS2, ITGA4, EGLN3, AFMID, IRS1, ARL6IP1, ABRAXAS1, TMTC2, DIABLO, SRRD, ALDH1L2, UBA7, RUNDC1, ALAD, HCN3, BNIP2, MXD1, DUSP14, HSPA12A, SH3TC2, CD24, CCDC32, CHST7, ZBTB35, TMEM237, TTC17, GIMAP2, MOCOS, SRD5A1, ADPRM, ORC5, RHEBL1, ARHGAP4, ARL13B, GPM6B, MCAM, KRABD2, MCM8, AMMECR1L, ALS2, CCND1, PLK2, WWC1, ETS1, FAM131A, PILRB, HBEGF, CRISPLD1, ACTN4, MATK, TMEM200B, MCRIP1, TMPRSS5, PPARGC1A, RUSF1, GSDME, MKKS, THG1L, FN1, UIMC1, COBL, TMEM67, SLC39A9, RAB3IP, GOSR2, FZD8, NFATC1, ZNF618, AOC3, KCTD6, LUC7L, GALNT12, ALKBH8, SMAD3

Column: mmc4.xlsx-Lineage_I_JT_Results-Unnamed_7
Caption: C6 are associated with apoptosis-induced DNA fragmentation (FET FDR = 2.46E-6 & 2.11E-5 respectively; **Table S3**)  Table S3. Trajectory inference of cancer cells transcriptome undergoing NACA.Results from Spearman correlation analysis between trajectory-wise pseudo-time and gene expressions to find top 500 trajectory correlated genes. B. Enrichments of MSigDB functions and pathways in top 500 positively correlated genes in each trajectory. The trajectories are illustrated in Figures 2A and2C
Genes (885): CRNN, AJAP1, RBM15B, TCF7, NIPAL4, MARCKS, LENG9, BICD1, CD96, BEND6, PRICKLE1, NUTM2D, TSKU, CLEC17A, EIF5AL1, DENND4C, HOOK3, TBX5, DNASE1, YBX1, TMEM138, RNF39, SELENOS, ZNF672, CRTAC1, EML2, BET1L, KRT6A, DSC2, DHX16, ELOF1, RMND1, CFHR4, FCRL4, MLLT3, KCNQ4, LMBRD1, ST6GAL1, AHNAK, NMS, ADGRA3, RRN3, RSBN1L, UBE2W, DYNC1H1, ZNF121, BTBD6, CHST12, MSANTD1, TXNIP, APH1A, PSMA5, MTHFD1L, PAX6, SLC4A8, SEM1, MPC2, BRK1, ATP5F1A, RPS27, HDIP1, ADAM22, ZNF609, PSMA7, SPRY1, ADAM10, SH3BGR, FCRL1, ASPH, STRIP2, SLC2A13, MAD2L1, PHACTR4, ENTREP2, COG3, NDUFB7, TMED2, CSNK1A1, RPL37A, ATP5MG, FAM177B, ALX4, SPARC, RPL10A, LAMTOR1, MTRF1L, NEU1, LSM3, IGSF5, RUBCNL, RASAL1, ACP3, SRRM2, KLHL3, SPTSSA, ITPRID2, SH2D3A, MIB2, STK25, FAM3B, MBOAT1, CASK, RPS28, MMD, UQCRHL, ZFYVE28, LSM5, PYHIN1, GPR85, PCOLCE, APELA, CKAP4, ACP1, TMUB1, DPEP2, KRT222, PSMB4, RETREG1, LY9, PLCE1, NUCLEOLIN, FZD7, RNF2, FOXL2NB, CHRDL1, SAE1, NKX3-1, CCDC7, POU2F2, AKAP12, ARID3A, IBSP, GALT, COL1A1, SCD, SLC25A21, SF3B6, CABIN1, PITX2, HMGCS2, AP4S1, TMEM106B, CCL11, PDIA3, PHACTR2, CRIP2, CXCL17, KRT19, NUDT11, ITM2B, GZMH, GDI2, FBXL18, ZNF423, SLC35E2B, NUP50, SLC39A8, CSRNP3, CLEC3A, GALK2, KPNB1, COX5B, CFAP20DC, PGAP2, RNASE4, COL3A1, COX7B, TMEM126A, PNPLA8, TCEAL6, TRAPPC8, TLN1, LYRM1, EGFR, TAF9, ZNF414, TNXB, LIPH, IL1RAPL1, NASP, FRMD4B, STMP1, WAC, ARHGEF1, RNF141, ZNF750, CMTM6, PAXIP1, ABCG1, FTL, LGALS1, SMARCAD1, SLC35A3, BDNF, IFT43, DMAC1, OTOR, OR56B1, ANKRD46, COX6A1, TMEM106C, FAM86B2, MS4A5, COX8A, LRRK2, ERAS, NPBWR1, PLEKHA3, SPOCK1, CDK15, OR2AG1, ONECUT1, CACNA1C, UBE3B, SSTR2, HACD1, COX7A2L, UFC1, PARG, EFHB, DCN, IL17F, ANKAR, SH3KBP1, YY1, SENP5, CETN3, PDGFA, DEPDC5, ID4, TNIP3, NFE2L1, CDKN1A, PERP, SKA3, TCHHL1, KLC1, USP30, SPMIP11, FRMD7, PCDHGA10, BZW1, CST9, CDSN, ENTPD3, PEX5, SRPK2, ATP5PF, PFDN4, SEMA6D, TMBIM4, MYO7A, PCYT1B, FGF23, ME2, TIFAB, RTL4, CD59, ABCD3, ODF2, DDB1, PNMA2, YAE1, MEX3D, USP33, PRSS36, SND1, NEDD9, ADAMTSL1, PFKFB2, CNPPD1, SPACA4, ACOT11, BTF3L4, NIF3L1, SANBR, LYRM4, MAVS, CSTA, CWC27, IFNA6, DCXR, MYH9, SAMD1, NRG1, H2AC12, OR2T6, PSMB3, RPS12, FGF12, VIM, FZD5, KIN, GRB2, TXLNG, STRN, H1-2, CTNND1, FERMT2, LGALS3, SRD5A3, RTKN, PRRG3, PAX3, CD81, S100A8, DNAJC5B, PRR23D1, RASGEF1B, MACC1, SAPCD2, SEL1L, RNF168, CSNK1D, HDAC8, SLFN12L, MYO10, YKT6, WNT10B, DLK1, RPLP1, VCP, NMT2, ADGRD1, PDIA4, ATP5ME, EBP, NEGR1, ITCH, SCGB2A2, CEACAM7, KIF24, TMEM255B, P4HA2, ZNF181, UQCRC1, NDUFA1, FEM1A, PSMB2, EFTUD2, NOL7, MRAS, PIWIL1, APC, HVCN1, H4C3, BSCL2, ZNF613, DR1, UIMC1, REELD1, EGR1, SLC25A5, ATMIN, H3C10, SYAP1, H3C7, AKR1A1, NACA2, CAMKK2, MSGN1, TGM1, RUBCN, UQCRH, NMBR, PARP14, IRF2BPL, PAQR7, OR7C2, CADM1, STARD7, DCTPP1, PDZD8, SOX11, NUCKS1, S100A16, RORA, DYNLT3, ENSA, NIN, SLC6A6, RBM4, RPS25, HSPA9, CAD, FSTL1, PRDX4, TRAPPC2, GRK6, KRT7, BTG4, MKKS, HS3ST1, BLK, DDX31, CNOT9, GORASP2, NKX2-5, ARPC3, RPL36AL, NRXN3, SGMS1, ANP32A, STN1, VPS4A, HINT1, PARP1, RPS20, POMK, SSRP1, EFNA2, UBASH3A, EIF2AK1, NAF1, LPAR4, LMOD3, DGKE, TZMP1, CCR7, IPO7, ZNF559, CD244, CHD1, DCTN1, FOS, COPS9, CCDC127, CAB39L, CCDC141, FBXO9, KIAA0930, ST13, IFNA2, ZDHHC8, ZFP36L2, TNFRSF9, NEUROD1, NUP160, NGRN, CAVIN1, ARLN, PCLO, MRPL14, GAS7, NF1, HLA-B, HES1, RRM1, EFS, PPIAL4G, LGI1, B4GALNT1, CNNM3, ZPR1, GDPGP1, PDE1A, H2AZ1, PAN3, AKIRIN1, EPRS1, AHRR, AKAP8L, SKIDA1, SPTBN2, LZIC, ISY1, RAI14, IRX1, DNMT3A, OR4X1, PABPC1, GNAI3, PPDPF, SOX4, CP, UTS2B, MFSD12, CRYGA, RFX8, SUSD5, PACSIN3, PTEN, RAB6A, H4C9, CASP14, DMRT3, LAPTM4A, PET100, TAFA2, ANGPTL1, RBP2, GPM6A, TMSB10, TEX47, MLEC, CTXND2, OR52M1, TRIM44, POLE2, OR8K5, MTSS2, RFTN1, RELT, EIF1, COL1A2, PLAT, EXOSC6, MBLAC2, NRGN, ITGA7, EDC3, RGS1, ZNF12, TTC39B, ABCB1, P2RX1, EOLA2, SASH1, SLPI, DPPA4, CMC2, KIAA1328, HGSNAT, CLDN11, SFPQ, ZNHIT1, FGFR2, LUM, EIF2S2, C1orf50, IFNE, PIPOX, RGMB, GALM, P2RY14, MLH1, GTPBP4, BTN1A1, BCORL1, HCN1, DDO, IRX3, GSG1, PEBP1, KCNMA1, VEGFD, TPM3, PGBD5, TSC22D3, IDH2, ATP6V1G1, S100A11, DSP, KIF5B, CHCHD2, GPR32, AHNAK2, ZNF544, COL5A2, TST, OTC, CNNM2, LIMS2, ATL1, HLA-DOB, PMEL, DYNLRB2, COPS8, SETD9, INSIG1, GOLGA5, RSL1D1, HHEX, RGS16, UQCRQ, ACSM5, PRDX6, CLNK, RASGRF2, DLC1, CD160, USP3, SGK1, SLC38A7, CLDN16, PPP1R10, CRELD1, ZNF574, CYS1, MUC1, ANXA2, ARL1, TAP1, EIF3I, GABRA1, SPSB2, PTGR1, CD300C, HSPA1L, TGFBI, KANK3, ATAD3C, RMDN2, PPM1G, PARD6B, ZNF254, RRAGC, SUPT16H, GABRD, GMFB, MCM5, LAMP2, HMGN1, ZNF419, CRISPLD2, BRMS1, WNT2B, CNKSR2, LILRB5, PGC, HPGDS, STPG4, ACTR2, DUT, FARP1, CCDC112, MAP1B, TATDN2, HAT1, HSBP1, ATP5PO, FAM120AOS, EEF2, DNAJC8, DNAJB13, ATP8A2, CDCA3, S100P, DPPA2, THBS1, TMEM219, PAX5, MYMX, CFAP97, LCMT2, SERPINB5, LEF1, UHRF1, DYNAP, FAM47B, SLC2A4, CD47, LYRM9, NEUROD2, RUVBL1, SPINK1, LAGE3, DST, PPP1R3C, GTF2I, HNRNPA2B1, CDC6, DSEL, HSPA5, RAB12, KLHDC7B, FANCD2OS, DPF2, ZNF473, FAM219B, CNOT10, TCEAL5, ARHGEF25, HNRNPF, ZNF610, GART, SLC50A1, UCHL3, BLOC1S1, ZNRF2, ANP32B, FIRRM, COXFA4, NUDC, SIRPA, GATA1, ANKRD1, ERH, BCAM, PODXL, PKNOX1, KCTD10, PLCL1, GLO1, IFIT1, LTBP1, PLXNA4, PPIG, TMA7, SRSF6, PGRMC2, GPR160, MLLT10, NOD2, UBXN11, JAM3, SRP9, ZNF208, SYCN, MGAT1, H3-3B, TBC1D14, ELK4, RIC8A, PRAMEF12, RAB11FIP1, MSMB, NKX3-2, SNRPD1, DDX17, PPA1, RAB39A, PSMA6, IDO2, CHP1, CENPP, CD200, ECHS1, HSPA1B, EDA, CXCL6, OR2M4, HYCC1, TMED10, MTX2, SPDYE16, ARMH2, SYCE1, ADGRF1, SOX6, MPST, NEDD8, CHRNA1, CDK6, SEMG1, BACH1, B3GALNT1, HOXA5, ZNF407, FOXJ3, RNASEK, RAD54L2, MUC4, ACP5, TNS2, C9orf72, SLC17A3, SLC5A12, COQ10A, NDUFA13, HSPA4, PI15, BST2, TOPORS, GSTCD, LRRN4CL, FBXO4, MID2, SLC25A37, HSP90B1, KDELR2, PRDX5, LEPROTL1, IARS2, UBXN6, TBX18, EXOSC9, PLCXD2, TF, CSTB, KMT5B, SERAC1, DTD2, SOCS6, ST6GAL2, NALF1, CWH43, SMIM21, TRAT1, CPNE8, BTG1, SLC3A2, STIM2, TUBA1A, MRPL57, RBFA, ATRIP, TPH1, RNF8, STAG2, AQP10, ADNP, CFDP1, LY6L, BOC, HCAR3, NABP1, CST9L, NBR1, TOMM20, H4C8, TMEM35A, IFITM3, PSMF1, GABRG1, SMARCAL1, PSMB1, SLC2A14, GPD1, COL6A1, FARSA, KAT7, PRUNE1, CDIPT, RAC1, TAF3, RAP1GDS1, ZNF311, CCNI, ANKRD42, KLHL8, IL12RB1, NECAB3, RPL39, FABP7, MTPAP, GAS2L3, ZNF460, TMEM52B, GPR31, RIBC1, YWHAG, ATOH7, BLOC1S6, SIN3B, ZNF805, ATP7A, HLA-F, IFIT3, AP1M1, RHOA, ONECUT3, IQCN, MDC1, ZNF518A, NUTM2B, RFK, DNAJA1, RBX1, LYPD6, OMG, GPR63, ATP5F1B, LLPH, DHFR, MIMS2, RPGRIP1L, GSTM3, PAK1IP1, OR8D2, RNASEH2B, VENTX, AKR1E2, GREM1, RPS4X, IGFALS, PHTF2, MFN2, APOD, C5orf46, HLA-A, ST8SIA1, C14orf93, OR52D1, FKBP2
